Paper: PMC7865942
Source: Rummagene, which extracts columns of genes from supplementary tables. Genes are given as human symbols even where the study used another organism, and not in the table's order.

Column: molecules-26-00691.nxml--Designed_Compound
Caption: chemistry friendliness for the designed RET kinase inhibitors using SwissADME web tool (http://www.swissadme.ch/) [32] (**Table 3**)  In silico (absorption, distribution, metabolism, and excretion (ADME) prediction and synthetic accessibility values of new designed RET kinase antagonistsLog Po/wD1D2D3D4D5D6D7D8D9D10
Genes (6): CENPX, DIO3, UBA7, ACKR2, MAB21L3, DIO2
